Paper: PMC3977183
Source: Rummagene, which extracts columns of genes from supplementary tables. Genes are given as human symbols even where the study used another organism, and not in the table's order.

Column: supp_M113.032136_mcp.M113.032136-3.pdf-1-14_3_3
Caption: Supplemental Data
Genes (12): CFI, CALR, CDH1, APP, CLIC1, ANXA2, B2M, CFL1, ANXA1, CKB, AKR1A1, AHSG

Column: supp_M113.032136_mcp.M113.032136-3.pdf-1-COTL1
Caption: Supplemental Data
Genes (12): EIF5A, DKK1, CPNE1, ERP29, CTSA, FOLH1, CYCS, CTSD, EPHA2, GAPDH, CST3, FN1

Column: supp_M113.032136_mcp.M113.032136-3.pdf-1-MDH1
Caption: Supplemental Data
Genes (11): NOG, NME2, NAMPT, PA2G4, NME1, PARK7, MIF, MSN, MFGE8, NRP1, PDIA3

Column: supp_M113.032136_mcp.M113.032136-3.pdf-1-PEBP1
Caption: Supplemental Data
Genes (12): PRKACA, PRDX6, PRSS22, PGAM1, PGD, PRDX1, PPIA, PLAU, PSMA1, PGK1, PPIB, PPA1

Column: supp_M113.032136_mcp.M113.032136-3.pdf-1-RAN
Caption: Supplemental Data
Genes (12): TIMP2, RPS27A, TFPI, SYNCRIP, TPI1, RPSA, THBS1, SFN, SET, TIMP1, UBE2N, TKT

Column: supp_M113.032136_mcp.M113.032136-3.pdf-1-A2M
Caption: Supplemental Data
Genes (11): FABP5, ANP32B, CLU, CTSC, ADAMTS1, CNDP2, APOA1, HNRNPK, CTSZ, FST, CDC37

Column: supp_M113.032136_mcp.M113.032136-3.pdf-1-IGFBP6
Caption: Supplemental Data
Genes (11): PRDX5, IL6, RPS3, INHBA, P4HB, PLAT, TGFB2, KRT18, PSMA2, TNC, PSMA6

Column: supp_M113.032136_mcp.M113.032136-3.pdf-2-ABL2
Caption: Supplemental Data
Genes (38): BSG, AMN, ATP5F1B, ACP5, ADAM9, ADSL, ALCAM, C1QBP, AURKB, C6, ANGPTL4, ACP1, APOD, CA13, BMP10, BMP6, AREG, AK1, AIF1, ANXA6, C8G, ANG, BPI, APCS, APOE, BCAR3, ACVRL1, BCL2A1, BCAM, BRF1, AKR7A2, C1S, AIMP1, AIP, C8A, C8B, AMH, ACE2

Column: supp_M113.032136_mcp.M113.032136-3.pdf-2-DUSP3
Caption: Supplemental Data
Genes (35): ERBB3, EGFR, FCER2, FGF16, ECE1, ERAP1, GDF5, EPHA1, FYN, EEF1B2, ESAM, EPHB6, FLT3, FCN2, ECM1, EPB41, F3, ENTPD1, FGFR1, EFNA5, FGF2, EPHB4, EIF4G2, FCN1, ENTPD5, EFNB3, ESD, FGFR4, FSTL3, DYRK3, FRZB, ENTPD3, EFNA4, EREG, EHMT2

Column: supp_M113.032136_mcp.M113.032136-3.pdf-2-GFRA2
Caption: Supplemental Data
Genes (33): IGK, IGFBP4, IGFBP5, IL17RA, HGFAC, IL22RA1, GNS, ICAM3, IL1RAP, GSK3A, GRAP2, ICOS, ICOSLG, IL1B, ICAM1, IGL, HPGD, IL12B, GSN, IGF1R, HDAC8, IL1A, HSD17B1, GSK3B, ICAM5, IL12A, GPC3, GPT, IL18R1, IDE, IL22, IL27RA, IDUA

Column: supp_M113.032136_mcp.M113.032136-3.pdf-2-NR3C1
Caption: Supplemental Data
Genes (36): PKM, PLAUR, NXPH1, PPP3CA, PDE3A, PDE5A, OPCML, PPIF, NRG1, PROC, PDE4D, PRKAB2, PRL, PPP3R1, PIK3CG, PSMD7, PRKCZ, PRLR, PLA2G2A, PRKAA2, NSFL1C, PLXNC1, POR, NTRK1, PDK1, PDXP, PROS1, PRKCI, PRKCQ, PRKCA, PFDN5, PRSS27, OCIAD1, PRKAG1, NTN4, PDE2A

Column: supp_M113.032136_mcp.M113.032136-3.pdf-2-PSME1
Caption: Supplemental Data
Genes (34): SPARC, SNRPF, SLC25A18, S100A9, SPINT1, SPOCK1, ROBO2, SFTPD, PTPN1, PTPN11, SCARF1, SLAMF7, SHC1, SOD1, SMPDL3A, SBDS, SKP1, SCGB2A1, RBP4, PTPN6, RAC1, RB1, RTN4R, SELL, SFRP1, SNX4, RPS7, SGTA, SPINT2, SH2D1A, SCARB2, SIRT2, SEZ6L2, SOD2

Column: supp_M113.032136_mcp.M113.032136-3.pdf-2-SRC
Caption: Supplemental Data
Genes (35): UFC1, TPO, TEC, VTA1, TGFBI, TOP1, TAB1, STK17B, TNFRSF11A, TACSTD2, XPNPEP1, TGFBR3, TLR4, TYMS, TYK2, STAB2, TGFB1, UBE2I, TNFRSF21, UCHL1, ULBP3, UBE2L3, TNFRSF10A, TNFRSF8, TXNDC12, STIP1, STK16, VCAM1, VEGFA, STC1, TNFRSF11B, UFM1, TNFRSF13B, CCN4, TPT1

Column: supp_M113.032136_mcp.M113.032136-7.xlsx-Table_S3-Unnamed_0
Caption: Supplemental Data
Genes (57): PRKAB1, IL12B, CSNK2B, FGB, CDK5R1, PPP3R1, CDK5, MAP3K7, FTL, TAB1, PIK3R1, CSNK2A2, HSP90AA1, LAMA1, LTB, CKM, GSK3A, CXCL3, CSNK2A1, CAPNS1, FTH1, IGL, GSK3B, FGA, CDK2, HSP90AB1, PPP3CA, LHB, C8A, CRLF1, LTA, ITGAV, ITGA2B, PRKAG1, CGA, ITGB5, CCNC, PRKAA2, CLCF1, CDK8, CCNA2, PRKAA1, C8B, PIK3CA, IGK, FGG, PRKAB2, ITGB3, CXCL2, IL12A, CAPN1, LAMB1, JCHAIN, C8G, LAMC1, CKB, CCNB1

Column: supp_M113.032136_mcp.M113.032136-6.xlsx-Standard_SB17_Conditions-GeneName
Caption: Supplemental Data
Genes (750): PRKCQ, IL1A, UBE2L3, TNFSF9, GPRASP2, ANG, HPX, PTK6, ANGPT1, NAMPT, IL13RA1, CXCL13, SIGLEC6, TSHB, LTB, ADAMTS1, ITGA2B, CCL17, CA4, TLR4, MAPK12, TNFSF18, IL10RB, PA2G4, CFD, NCR2, ADAMTS5, PTGS2, CTSZ, SFRP1, FYN, FER, HAPLN1, ICAM3, IL36R, TNFRSF10A, ITGB3, NR1D1, FCER2, JAML, CD4, FETUB, CDH15, THBS1, DSG1, CXCL3, XRCC6, FGF9, IDUA, NCR3, ANGPTL4, MMP12, SERPINE1, SCARF2, CRLF2, ECE1, HS6ST1, NANOG, CCL25, CHST2, GZMA, LGALS2, IL17A, HTRA2, INHBB, CSNK2A1, MAPK3, CDK2, CAMK2D, GAPDH, NID2, HSD17B1, SET, DKKL1, TNFRSF14, ICAM2, NXPH1, CCL20, PLA2G1B, MFRP, IL7, MAPK11, XCL1, CNTFR, SRC, TNFRSF4, CCL4L1, PSMD7, PROC, IL4, CLIC1, PLA2G5, PRKAA2, IL17D, MED1, CCL27, CRIPTO, TGFB1, PDPK1, SBDS, FCN1, TNFRSF18, BGN, IL5, TPSG1, CLEC11A, GFAP, SERPINA5, PDE3A, AKT1, NTRK1, TNFRSF17, CCNB1, MAPK8, MDK, IFNL2, KDR, FGF6, IMPDH1, FGG, GSK3A, APOA1, MST1R, TIE1, PRSS22, WFIKKN2, CXCL1, MB, GDF11, LCORL, HDAC8, ESM1, MMP10, MAPKAPK5, FAM107A, EIF4EBP2, CDH6, CSF1, BDNF, SERPIND1, SERPING1, FAP, LCK, UFC1, HAVCR2, AK1, NMT1, NME1, PIM1, C8G, CADM3, FGF20, FGFR1, LRRTM3, TIMP3, SERPINA6, TNFRSF13B, LRRTM1, CALR, PSPN, GRN, KPNB1, SOD1, RPS6KA3, XPNPEP1, MASP1, MMP3, TNFSF15, CD109, SIGLEC7, ARSA, EDA, HDGFL2, ANXA2, SPON1, SKP1, GDF9, EFNB3, ANXA1, CSK, FGF7, PSMA2, TIMP2, GSK3B, OSM, ESR1, CPB2, ICOS, HMGB1, CD22, GRAP2, MIF, C8B, CBX5, CASP2, CXCL5, GREM1, CAMKK1, ING1, BCL2, FGF16, TGFB2, DYRK3, SNX4, C6, CMA1, MMP1, DYNLRB1, IL1R1, ENPP7, SMPDL3A, NOG, CD84, PRKCI, IBSP, IL5RA, INHBA, LSAMP, IL22RA1, PPID, MPL, PTK2, FASLG, TAB1, EDAR, ARTN, HAT1, CHRDL1, TOP1, F7, NR3C1, IGL, BMX, LTA4H, GFRA3, PDGFA, CXCL6, EPHB2, STK17B, CCL2, MMP17, PRKAB2, RUNX2, ROBO3, C2, ASAH2, GDI2, DNAJB1, CSF3, CHIT1, TNFSF4, ENTPD1, SLAMF6, FGF18, PDE4D, CAMK2A, PRKCA, FRZB, CDH1, COL18A1, VIP, REN, LYN, HNRNPK, GFRA1, HIBADH, CXCL8, CHST15, CRP, APOD, CCL24, GAS1, ACVR1B, IL17RD, PDGFRB, LAYN, KLK6, PCSK7, NRG1, MSR1, HINT1, PECAM1, CNDP2, GPI, AURKA, ENG, MATN3, FGF4, YES1, PPIB, ECM1, CD200, C5, CNTN2, FLT3, PRKAB1, KAT6A, STAB2, PLA2G2A, LRPAP1, RPS7, CCDC80, CDC37, CA13, ANGPT4, CD80, ASGR1, RARRES2, NID1, TNFRSF8, PPP3R1, ZAP70, PAK6, RB1, FGFR3, TGFBI, MMP8, CST2, P4HB, SERPINE2, GDF2, GNLY, BTK, IL20, SEMA6A, UFM1, ADAMTS15, CST7, HSD17B10, IL2RG, PSMA6, AGR2, FGFR4, TPO, CKM, CFH, IGFBP7, IL1B, IL24, DMP1, RASA1, CA7, RBP4, PDE11A, PTPN11, CXCL16, BCL2L1, CTF1, LMNB1, CCL15, CD48, TEK, CCL23, CAPNS1, AKR7A2, LYVE1, TFPI, IL17B, IL15RA, FCGR1A, CHEK1, CTSG, CCL22, CFHR5, PON1, IL12B, CNTN5, SERPINA1, SIGLEC9, CRTAM, ANGPTL3, ACE2, GCG, IGFBP6, AMN, PAPPA, MBL2, NRXN1, KLK3, F9, RPS3, GFRA2, SFTPD, CD70, PRKCB, AIMP1, RPS27A, SSRP1, HNRNPAB, IL17F, ACP5, JAM3, PKM, NUDCD3, IFNA2, PTN, IL33R, FGF2, SELP, IL2RA, F2, EPB41, NAGK, PAK5, PRKAA1, CCL5, A2M, PGLYRP1, CDK5R1, IGFBP1, HSP90AB1, MMEL1, STX1A, SEZ6L2, LEP, SEMA3E, CDNF, ACP1, MAP2K4, CLEC7A, CLCF1, AIP, DNAJC19, IGFBP2, TNC, FGA, GP6, SERPINA7, HSP90AA1, HMGCR, DCN, UBE2I, CCL8, PLA2G2E, PRSS3, CASP3, KYNU, SST, MMP13, SPINT1, CRISP3, CSN1S1, CD300C, ADAM12, TYRO3, PIK3CG, HMOX2, NTRK3, IL34, SPHK1, MSLN, PTH, CNTF, PROS1, FGF1, CFB, ACVRL1, PDGFB, CTSB, SERPINA4, IL10, CSF1R, LHB, FCN2, MMP2, PRSS27, FST, ARPP19, PPP3CA, AURKB, LDHB, CST3, CMPK1, C7, ARSB, AFM, PDE5A, PRKACA, MDH1, EIF4G2, SEMA3A, KLK11, CHL1, BCAR3, CAMK2B, PLK1, PFDN5, CA10, DBNL, CCL28, VEGFC, PRTN3, ACY1, COLEC11, PRDX5, MBD4, NBL1, CCNA2, CNDP1, PSMA1, METAP1, THBS4, TGFB3, CAMK1D, BSG, PLG, SH2D1A, CCL13, NTF3, PIK3R1, IL17RB, AIF1, VWF, CTSE, PTHLH, SPHK2, IL3RA, MRC1, CHST6, CXCL10, FGB, GHR, FCGR2B, CTSA, RAN, COLEC12, MDM2, GRK2, ERBB4, TMPRSS15, MATK, ARID3A, CCL11, CDK5, MAPK14, RET, MSN, CHEK2, NAAA, UBE2N, AZU1, TG, NACA, C8A, DAPK2, TGFBR3, GZMH, PTPN2, FCAR, GPNMB, GPC2, PLCG1, LAMB1, MATN2, H2AZ1, LGALS4, AGT, CGA, LGALS3, TYMS, F11, PROK1, IL12RB1, NME2, TGFBR2, TPM1, PES1, PLA2G7, IGF1, CA9, DCTN2, BMP6, NGF, CTSD, EPS15L1, LAMA1, CD27, HGFAC, LRIG3, KLK8, FGF10, EPHA1, ARG1, SGTA, PDE7A, MMP7, MPO, PRL, BMP7, MAPKAPK2, DPT, KREMEN2, FAM107B, CTSS, FGF12, TSLP, HIPK3, LAMC1, ELANE, DKK3, SELE, ENTPD5, LGMN, PLAT, NSFL1C, EIF4A3, SELL, CTSH, CD226, DDC, TPT1, CNTN4, PDE2A, IFNG, FCRL3, CD40LG, EPHB4, TNFRSF1B, SOD2, CD5L, FABP3, WIF1, IL11, CDC42BPB, FGF8, PIK3CA, PPIE, DDR2, IGK, ACAN, SLC25A18, PRKCZ, CCL16, HBEGF, NCR1, STIP1, EPHA5, EPHB6, KIF23, TNFRSF11A, PDXP, ERAP1, CYCS, IL23R, CAPN1, DDR1, BMP1, IL18RAP, TBK1, CKB, AKR1A1, PEBP1, IL12A, CDH12, EHMT2, H1-2, NRP1, DYNLL1, PLA2G10, SIGLEC14, CXCL2, COL23A1, EREG, TNFSF8, NTN4, VEGFA, JAM2, FLT4, BPI, IGFBP3, OCIAD1, ADAMTS13, PRKCD, CXCL12, GZMB, PGD, OPCML, TNFSF12, VTA1, RELT, KIR2DL4, EIF5A, ADAMTS4, TIMP1, IFNL1, RAC1, ADIPOQ, PPIA, CCL3L1, FN1, EPO, CCN2, NTRK2, MAP3K7, IGFBP5, PGAM1, ADGRG5, RSPO2, HGF, HAMP, PDCD1LG2, KLK14, B2M, CRLF1, LGALS3BP, PRKAG1, BMP10, ABL2, BIRC3, PCSK9, CSNK2B, CA1, ICAM1, MMP9, FCGR2A, KLK4, EEF1B2, MAPT, MMP16, HSPD1, IL27, EDA2R, TNFRSF12A, TEC, PTPN6, DKK4, FGF19, COMMD7, APOE, PPIF, ETHE1, HNRNPA2B1, CTSV, LTA, RBM39, NAPA, APOB, ADCYAP1, NRXN3, SIRT2, ANP32B, ERBB2, TBP, MAPK13, FLRT1, KIRREL3, IL22, APCS, CADM1, MEPE

Column: supp_M113.032136_mcp.M113.032136-5.xlsx-1_NP40_5_DCO_in_SB17_Buffer-GeneName
Caption: Supplemental Data
Genes (225): IGL, SNRPF, IL6, LTA, IL12RB2, PSME1, RETN, PLXNC1, CCN4, CAPG, TNFRSF9, LTBR, ANXA6, IGK, MAPK1, LIN7B, IL6R, CCNB1, SLITRK5, ULBP1, FGG, ITGA1, CDH3, GNS, ADSL, LTB, ERBB3, IL1RAP, DLL4, ESAM, RPS6KA5, SPINT2, CDKN1B, TKT, GPT, FABP5, UCHL1, L1CAM, HSPA1A, LGALS8, KLK12, TYK2, IL11RA, CLU, MAPKAPK3, CNTN1, IL6ST, TPSB2, SHH, PRDX1, EFNA5, SYNCRIP, C1QBP, DPP7, PPA1, CAT, TXNDC12, CLEC4M, ITGB5, ADGRE2, ICAM5, NCK1, AGER, ITGAV, F3, ITIH4, CD274, SCT, TNFSF11, FSTL3, DCTPP1, CD36, DHH, EGFR, C1S, JCHAIN, FGA, SFN, GSTP1, KPNA2, IGFBP4, BMPR2, JAG1, ROBO2, COTL1, CD55, ITGB1, APP, IL18R1, JAK2, DKK1, VCAM1, SCARB2, FTH1, IL17RC, BRF1, SCGB2A1, PTEN, FUT3, KIT, HPGD, POR, LIFR, FUT5, IL17RA, IL2, CDK8, EPHA3, PDK1, IDS, DLL1, SPARC, CRK, PTPN1, DUSP3, TNFSF14, TK1, LCN2, NOTCH3, CAMK1, IL27RA, TNFRSF1A, AREG, ICOSLG, S100A9, CSNK2A2, STC1, IL3, RGMB, GOT1, BCL2A1, RTN4R, MRC2, CDH2, DIABLO, TNFSF13B, TACSTD2, TNFRSF13C, ATP5F1B, KRT18, CAST, CTSC, ERP29, CDH5, TNFRSF21, SLAMF7, CFL1, CCNC, IGF2R, PROC, CASP10, PDIA3, FGB, PRDX6, CKB, ULBP2, ALCAM, PGK1, PRKCG, GDF5, CCL1, CSNK2B, RPSA, FOLH1, CYP3A4, RGMA, TPI1, IGF1R, EIF5, MAP2K2, AMH, PLAUR, INHBA, TNFRSF11B, ESD, NOTCH1, CDON, LY86, MMP14, PLAU, ADAM9, SCARF1, MET, ENTPD3, GPC3, CKAP2, NCAM1, IL19, AHSG, ULBP3, FTL, CPNE1, CFC1, PRLR, IMPDH2, NLGN4X, PAFAH1B2, IDE, GSN, PARK7, CPE, KLK13, CFI, METAP2, BCAM, PDE9A, EFNA4, CD209, HJV, MAP2K1, MICB, ROR1, SPOCK1, STK16, BIRC5, LEPR, MFGE8, LCMT1, TLR2, CSF2, LRP8, EPHA2, IL1RAPL2, SHC1, INSR
